Paper: PMC12848013 (part 2 of 2)
Source: Rummagene, which extracts columns of genes from supplementary tables. Genes are given as human symbols even where the study used another organism, and not in the table's order.

Column: 41422_2025_1213_MOESM12_ESM.pdf-0-ID
Genes (31): ASNSD1, OXCT2, CERS2, DECR1, DCXR, GGT5, CYP2C9, PLPP7, ACSS1, CYP2D6, CA8, MCEE, PDXK, GK2, COX7A1, ASAH2B, ALDH3A1, LTA4H, PIK3C2G, FMO5, B3GNT2, DSEL, LIPT1, CDA, CP, SDR9C7, AMY2B, COLGALT2, COX6B1, PIK3CB, GYS2

Column: 41422_2025_1213_MOESM12_ESM.pdf-1-GK5
Genes (45): CDO1, AHCYL2, PDE3B, GCAT, MGAT4C, HNMT, B4GALNT3, EBPL, GALNT13, NDUFB9, PLA2G15, ACSBG2, CYP4F12, CYP1B1, UGT2B10, PLCXD1, ACADSB, LRAT, NAGK, CTBS, AHCY, ELOVL6, PFAS, DHRS4L2, ALDH16A1, POR, HGSNAT, GLRX3, CA10, HSDL1, NDUFB8, PNPLA3, CYC1, NSDHL, NDUFB4, B3GALT5, GSR, ACER2, ST3GAL4, PLCL2, CHST14, INPP4A, PIGX, CHST8, PLPPR2

Column: 41422_2025_1213_MOESM12_ESM.pdf-2-G6PC2
Genes (45): CHKA, ACAA2, NDST2, PLCE1, TPK1, HACL2, COQ10B, PKLR, CMAS, NAA60, NDUFAF1, PDE1C, PTGIS, G6PC1, AK1, FMO4, UQCRFS1, ABHD12, PDE4A, HS3ST2, NADK, IMPA2, MTARC1, ALOX5, DLD, UGP2, MCAT, GUSB, PCYT1A, UGT8, UGT1A1, GOT2, MOCS2, A4GNT, DPYS, FHIT, COX4I2, GCNT3, B3GLCT, PNPO, TK1, LGSN, DGKZ, ECHDC3, ASPA

Column: 41422_2025_1213_MOESM12_ESM.pdf-3-HPGD
Genes (45): MTAP, DIO1, DHRS3, CHST10, DGKI, GMDS, CYP4F22, FUT8, DHFR2, ELOVL5, LPCAT2, XYLB, ENTPD3, GDPD5, PNPLA8, B3GNT6, PLCH2, HPSE2, CPOX, GAA, SRD5A1, BCAT2, PDE6D, ACSL4, NDUFA3, DGUOK, BCO2, NUDT18, PANK1, UGCG, CHID1, NUDT16, DAD1, CYB5R4, GAL3ST2, PCK2, GUCY2F, PNPLA5, SGPL1, GFPT2, NME2, NAGPA, PDSS1, SULT2B1, D2HGDH

Column: 41422_2025_1213_MOESM12_ESM.pdf-4-UGT1A3
Genes (45): MVD, LYZL1, ALG8, GLA, SULF1, RENBP, CHST7, GGTLC1, GSTCD, DAO, LIPH, PLA2G6, FAAH2, PGAM1, ENTPD6, OAS3, B3GNT7, FUT1, CA2, PDE7B, ENTPD2, FDXR, PRG2, ECHDC1, FTCD, DBT, ACE, VKORC1, PTS, CYP20A1, LIPA, PON1, PDE3A, SOD1, CA13, TALDO1, IDI1, FXN, EPX, POFUT2, B3GAT3, KYNU, FBP1, TKTL1, ACBD5

Column: 41422_2025_1213_MOESM12_ESM.pdf-5-GCSH
Genes (45): EDEM2, CYP2W1, NUDT10, MBOAT2, ADSL, PRPSAP1, CYP1A2, AASS, NDUFA9, RFK, ABHD1, PGLS, CPT1B, TYR, MAN1C1, DOLK, LPCAT3, PRDX4, ATP13A4, GFUS, ABAT, OTC, CHPF, VKORC1L1, HS3ST6, C1GALT1, HPRT1, GALK2, NUDT19, COX19, SGSH, GALNT14, GSTM2, GALNT17, MME, SCD, HMGCS2, AADAT, SPTLC1, SULT1A3, TKT, GPD1L, NEU3, CYBB, NQO2

Column: 41422_2025_1213_MOESM12_ESM.pdf-6-MAN1B1
Genes (45): PPA2, GCLC, AUH, DDHD2, PLPP5, FUT4, PLD1, RETSAT, PLA2G1B, ALG2, UGT2B15, ST6GAL2, ENTPD8, HSD17B12, ACAD9, PRPS1, HSD17B6, ARSI, NOS2, CHST11, SMPDL3B, HYAL4, PTGES3, DSE, DPYD, CYP4B1, AKR7A2, FUT5, NDUFA5, ALDH3A2, PTGDS, DGKK, GAPDHS, NT5DC2, GCLM, FH, DGKG, ACACB, CES5A, ECH1, GDPD2, SMPD4, ADA2, CYP24A1, RPE65

Column: 41422_2025_1213_MOESM12_ESM.pdf-7-BDH1
Genes (45): POMGNT1, ADCY9, INPP5F, UROC1, COX4I1, A4GALT, ABHD14A, DHRS7, CAT, SRR, DPEP3, ALDH1A2, CHSY3, GANAB, SMPD3, HIBCH, ACMSD, BCAT1, ATP13A1, DPM1, HSD17B13, MOGAT3, MTHFD1, PON3, DHRS11, KDSR, NDUFV1, GDPD3, PLCG1, ADCY2, MPST, ASL, AKR1C3, PCYT2, CYB5D1, HSD17B8, MAOA, GALM, GLYAT, FMO2, CA4, HMGCL, GAL3ST3, PIGB, BDH2

Column: 41422_2025_1213_MOESM12_ESM.pdf-8-PLA2G2C
Genes (45): CYP3A7, SULT6B1, OGFOD1, OXA1L, ACOT11, PIGM, HYAL1, ARSB, GALNT5, ST8SIA4, AGPAT3, HMGCS1, PI4K2A, PNPLA6, B4GAT1, PLA1A, GCH1, DHRSX, SDR42E1, CANT1, PPOX, LPGAT1, PGK1, ACAT1, MPI, PIGY, NUDT14, PTER, CYP2C8, ETFDH, CYP3A43, B4GALNT1, ALOX5AP, ALDH7A1, HEXB, HAGH, PPA1, AK7, SULT1C4, PANK4, TDO2, ACSL1, CYB5R5, NDUFS3, PON2

Column: 41422_2025_1213_MOESM12_ESM.pdf-9-AGPAT2
Genes (45): INPP5J, UGDH, ENPP5, CDIPT, LYPLA2, NDUFA1, RDH11, ASAH2, NME6, ST3GAL3, NT5C1A, CTPS1, XYLT2, COX11, CYP51A1, GSTM1, COX6A2, GSTM3, ENPP7, CMBL, CNP, HSD17B4, PLD3, ABHD14B, HCCS, ESD, ALDH6A1, CYP2J2, NEU4, CES1, UGT2A3, ALAS1, ACOT6, COQ2, SPHK2, ENPP4, MAN2B2, PANK2, EXTL3, RDH16, IVD, BST1, PIGT, PIGU, TPH1

Column: 41422_2025_1213_MOESM12_ESM.pdf-10-IAH1
Genes (45): CNDP1, CYP2A7, DDHD1, SULT2A1, PDHX, ALDH18A1, PLCD4, NDUFS5, ABHD12B, UQCRQ, CH25H, MANBAL, HPSE, PRPSAP2, CERS3, GPHN, POFUT3, ENTPD5, FOXRED1, PIK3CG, NPR3, SCD5, DBH, COQ6, PI4KA, DHODH, PDE7A, RDH14, SRXN1, SDHC, ENOX2, GLRX5, CROT, AMD1, NUDT9, GALC, ASPG, ETNK1, XDH, FBP2, INPP5K, ATIC, B3GALNT1, PNMT, UPRT

Column: 41422_2025_1213_MOESM12_ESM.pdf-11-PLA2G2F
Genes (43): QTMAN, NT5C, GCNT4, B4GALT2, PGK2, CNDP2, MANEA, PLA2G2D, LDHA, PDSS2, ECHDC2, OXCT1, HSD17B1, PDE10A, B4GALT5, PLA2G4C, TPMT, ALG10, ACYP1, COX5B, ARG1, PRODH2, PIP5K1C, PMVK, CPS1, SQOR, PI4KB, FAHD2B, STS, AOC3, FADS3, ACAD8, FUCA1, PFKFB2, KLB, BPNT1, CYB5R1, B3GAT2, GMPPA, GLUD2, ABHD3, ADSS1, GLCE

Column: 41422_2025_1213_MOESM12_ESM.pdf-12-ACAD11
Genes (45): MTHFD2, LIPI, DGKE, UST, LYZL6, PCBD2, BPGM, FDX2, ALDH2, ST6GALNAC5, SYNJ1, A1CF, HAS1, SCCPDH, XYLT1, B4GALNT4, THTPA, GALNT11, PLA2G4F, GPD2, BCKDHB, SI, SCP2, UGT2A1, PRDX1, INPP1, PLCL1, CBR1, CHST1, B3GALT2, LYPLA1, PLD5, PC, FUT2, MAN2C1, ASMT, ST6GALNAC6, CHST5, PIGH, SPHK1, ACSS3, DUOX1, NIT2, LARGE2, IP6K1

Column: 41422_2025_1213_MOESM12_ESM.pdf-13-HSD11B1L
Genes (45): PLPP6, ENPP3, NAT14, ACACA, PDE6C, CYB561A3, LYPLAL1, DPEP1, AGPS, NMNAT2, SIAE, LPIN2, SMPD2, ARSK, SUCLA2, SCLY, NT5C3B, ALOX15, ENPP6, PLPP1, DHRS13, HK3, SGPP2, CYCS, AGPAT1, LYZ, ALOX15B, PLCXD2, CHSY1, ACSF2, COQ10A, MTR, ADA, POFUT1, ARG2, DAGLB, ACSF3, CUBN, PIGC, B3GALT1, PNPLA2, GADL1, PIGZ, NDUFA8, ADK

Column: 41422_2025_1213_MOESM12_ESM.pdf-14-ST6GALNAC2
Genes (45): IDO2, ALDH1A1, LIAS, NDUFB11, NDST3, IDH1, ALDOC, GMPS, ADCY8, PMM1, NDST4, PDE9A, ADCY10, GANC, PDE12, OAT, ARSL, CYP2F1, ADCY4, ADCY1, AMT, IYD, MBOAT4, EBP, ACOT9, ITPKA, CYP2C19, NME3, DMGDH, PFKM, ACE2, PDE8A, FAR2, ECI2, ENTPD4, ALAS2, DDAH2, SMPD1, CERS4, RRM2B, LPCAT1, RBKS, HS3ST5, LPL, HADHA

Column: 41422_2025_1213_MOESM12_ESM.pdf-15-ARSJ
Genes (44): PPCDC, PDE4B, ADH4, PIGK, QPRT, FDPS, BHMT2, ACOX3, ACOT4, DDAH1, SOAT2, RDH8, COASY, FECH, PIK3C2B, HSDL2, ABHD2, HPD, PGD, AOC2, ALOXE3, GRXCR2, SULT1A2, IP6K2, GALNS, MGAM, FUCA2, PYROXD1, ACSL5, NQO1, RDH13, PRPS2, PSPH, GAMT, GLUL, HMBS, ADH7, PFKFB4, MSRB2, NUDT7, KL, UROD, ST8SIA1, DHTKD1

Column: 41422_2025_1213_MOESM12_ESM.pdf-16-NME1
Genes (45): GSTM4, MMACHC, NEU1, HMGCR, ADAD2, ACYP2, COX15, ODC1, GALNTL6, ALDH4A1, MTHFR, FCSK, PDE6H, FUT6, INMT, GPAT3, H6PD, GSTA4, PCCB, CRYL1, SULT4A1, FAR1, MAOB, WWOX, ABO, HS3ST3A1, RDH10, CYP46A1, ACADL, LCTL, DCK, PFKL, ENOX1, HSD17B10, LIPG, ITPKB, PLA2G12A, GALNT16, CERKL, SHMT2, MOGAT2, OGDH, GGTLC2, CBS, BCHE

Column: 41422_2025_1213_MOESM12_ESM.pdf-17-COX16
Genes (45): PISD, PI4K2B, ST3GAL6, PDXP, GPX6, SOD3, MGST2, ALDH1L1, CYP2A6, ACSL6, PGM3, BLVRA, PIGN, PLA2G4E, NT5DC3, PGAM2, HAAO, ATP13A5, PTGR2, SDR16C5, PDE6A, MGLL, GLRX, DECR2, DGAT1, CYP2A13, ADCY5, SAT2, DAGLA, LPCAT4, NPL, PLCH1, FIG4, DHRS9, GDPD1, IMPA1, PLA2G7, KHK, LYG1, UGT1A10, GAL3ST4, DHRS12, PHYH, ADCY7, LPO

Column: 41422_2025_1213_MOESM12_ESM.pdf-18-NAT8B
Genes (45): ACER1, COX18, GATM, PLA2G12B, GSTA3, LSS, SGMS1, DPYSL2, COXFA4L2, PIGS, PLPP2, ALG1, DHRS4, HMGCLL1, SDS, CRYZL1, ENO3, FRRS1, NOX1, PIGV, NADSYN1, GYG2, EPHX2, ACOXL, ABHD11, CYP17A1, DGAT2L6, GCNT1, FLAD1, DDOST, ITPKC, AMDHD2, NDST1, HAGHL, CERS6, ACY1, ACOT8, NDUFB1, NUDT12, ALG3, BCO1, CHST13, NUDT21, PRPS1L1, AOC1

Column: 41422_2025_1213_MOESM12_ESM.pdf-19-PIP5K1B
Genes (45): ST6GALNAC4, PDE1A, DPYSL3, ALG13, NDUFA2, PRDX6, DGKD, ETFB, GFOD2, CHST6, B3GAT1, CRYM, MMADHC, CYP2E1, DERA, GNS, GALNT1, SULF2, PAH, GNMT, ACOT7, NDUFC1, GSTA2, ALDH9A1, ADCY3, NAALADL1, ENO1, PLCB1, UQCRB, COX7A2, B4GALT4, AACS, NT5DC1, PLA2G5, AMY2A, HS6ST1, PYGM, NMNAT3, MGST3, HAS2, PAICS, GMPR2, MBOAT7, LARGE1, IDS

Column: 41422_2025_1213_MOESM12_ESM.pdf-20-NDUFB2
Genes (45): CHST9, GLDC, PDHA2, TXNRD2, ACOT1, AK3, PDE4C, CBR3, EXT2, ETNK2, PRODH, FDX1, GPX2, ETFA, POMT1, AKR1C1, PIK3CA, GNE, PAPSS1, COX7C, ACSM4, COQ8A, INPP5B, SUCLG2, ACHE, ME2, PHYKPL, GSTZ1, ETNPPL, ABHD5, PFKFB1, OLAH, DLAT, GPI, SRD5A2, AMY1A, NMNAT1, COQ7, GBA1, ELOVL7, PDE11A, DHDH, SMS, LIPK, IMPDH1

Column: 41422_2025_1213_MOESM12_ESM.pdf-21-UQCRC1
Genes (45): ST3GAL1, UAP1L1, ACAD10, GSTO1, HS6ST3, ACSBG1, ATP13A3, CHI3L1, OXSM, CSGALNACT2, CYP27C1, ALDOA, ALAD, SAT1, MAN1A2, ENPP2, MTHFSD, NDUFS2, GLO1, THEM4, HPDL, BCKDHA, MSRB3, GK, CYP4F3, LDHC, GALNT7, GSTK1, ACOX1, UQCRC2, PLCD3, NDUFB10, GPX5, CYP27A1, MFNG, OGFOD2, ISCA2, CYP26A1, MDH2, CHPT1, NAT1, NDUFS6, GALNT2, PLCZ1, SHMT1

Column: 41422_2025_1213_MOESM12_ESM.pdf-22-DCT
Genes (45): NDUFA10, TREH, ALDH3B1, CYB561, ST8SIA5, B4GALT3, CSAD, ISYNA1, ADH6, NDUFS7, CYP2B6, CYP26B1, OASL, AFMID, GCDH, ADO, LDHB, NDUFB3, AGL, CA9, MICAL3, HAL, PDE4D, CRAT, ALG10B, ENTPD7, CYP2U1, CSGALNACT1, ST8SIA3, ATP13A2, NDUFB6, ELOVL4, ACO2, SPR, PPCS, SULT1C3, PIK3R1, ARSA, QDPR, UPB1, GSS, UGT1A7, IPMK, ACADS, CYP7B1

Column: 41422_2025_1213_MOESM12_ESM.pdf-23-TBXAS1
Genes (44): FPGT, CYP4F2, ALDH8A1, CYP1A1, COQ5, HKDC1, HSD17B11, DPM2, ISCA1, PLA2G4D, NPR2, DHRS1, ACBD6, NUDT8, HMOX2, NUDT16L1, PIK3C3, TPO, HAS3, AGPAT5, FASN, ACER3, B3GALT4, SDHA, PNPLA4, CES2, DPM3, PIK3R4, NDUFB5, NDUFA13, DPEP2, PCCA, PIGL, MPO, CA5B, GALNT4, PIGQ, NDUFB7, NOX5, PIP4K2A, G6PC3, GNPDA1, DUOX2, LPIN1

Column: 41422_2025_1213_MOESM12_ESM.pdf-24-SATL1
Genes (45): GNPDA2, NUDT11, ADSS2, PTGR1, LCT, B4GALNT2, ECHS1, ALG11, HGD, ADPGK, PTGES, CHPF2, ADCY6, NUDT6, ST8SIA2, PMM2, LTC4S, MIOX, HSD3B7, TPI1, ACO1, ENOSF1, ACY3, B3GNT3, ASNS, PANK3, COX6B2, PFKP, SOAT1, MTRR, MAT2A, NDUFS1, PDE2A, NME7, COX6C, NAALADL2, DEGS2, FAHD1, AMACR, TMLHE, CDS1, GPX7, HSD11B1, UGT2B28, MAN2A1

Column: 41422_2025_1213_MOESM12_ESM.pdf-25-ENTPD1
Genes (45): G6PD, MDH1, NDUFC2, PRDX5, AKR1B10, FAHD2A, SUCLG1, CYP39A1, FADS2, DHRS7B, DDO, HAO1, SMOX, UGT3A2, COX8C, OAS2, PDE8B, NME4, DPYSL5, PIP4K2B, NDUFS4, QTGAL, ABHD8, GLB1, MTHFD1L, ST3GAL2, ADH1A, LDHD, PIGF, GLT8D2, NDUFA11, COXFA4, CKB, COQ3, PIP5K1A, HYI, PIK3R6, UCK2, CERS5, GDE1, HIBADH, AKR7A3, NAALAD2, GALNT6, AGMAT

Column: 41422_2025_1213_MOESM12_ESM.pdf-26-GBE1
Genes (45): ACBD7, DDT, GBA2, FADS1, HSD3B2, NDUFA12, CA7, CYP2S1, MOCOS, SGMS2, MTHFD2L, ALDH1A3, INPPL1, AGXT2, MGAT4A, FMO3, GUCY1B1, FOXRED2, ALG14, SPTLC2, ALOX12, CHST4, AGXT, ACSL3, CYB5R3, ABHD10, PAPSS2, UMPS, ST3GAL5, CDS2, ST6GAL1, GLB1L2, CYP8B1, ACSM3, PLA2G2E, COX17, PLCB4, CYP4X1, AZIN2, SMPDL3A, FN3KRP, PEMT, ALDH5A1, GAD2, B3GALT6

Column: 41422_2025_1213_MOESM12_ESM.pdf-27-PTEN
Genes (45): ALDH3B2, AKR1D1, GLYCTK, HMOX1, CPT1C, MBOAT1, MOCS3, CRLS1, CYP3A5, NAGA, PGM2, ME1, NAT8, GNPNAT1, HSD17B3, GART, CYP4F8, ARSD, IDO1, UPP2, MDH1B, PTDSS2, NDUFAB1, CHST12, NANP, MCCC2, CEL, CA11, NT5E, MMEL1, CERS1, GALT, CYP2R1, PLA2G2A, MICAL2, IP6K3, HEXA, NAT2, GUCY1A2, GLT1D1, MAN1A1, GGPS1, PTDSS1, MSRB1, CS

Column: 41422_2025_1213_MOESM12_ESM.pdf-28-MANEAL
Genes (45): NOX3, ADI1, TK2, SDHAF3, CHIT1, GYG1, DGKB, DPAGT1, AASDHPPT, KMO, PIP4K2C, GSTP1, HADHB, GGT6, PCYT1B, CA12, ACSM2A, NAT10, DHCR24, CYP4V2, ACSM1, NUDT1, RDH5, AASDH, COMTD1, SEPHS1, DIO3, ALG12, ASS1, SUOX, NT5C3A, NUDT15, HSD17B7, PNLIPRP3, PAM, PAOX, GLS2, LIPF, ALDH1L2, CRYZ, CAD, PIK3CD, UEVLD, ACBD4, PYCR2

Column: 41422_2025_1213_MOESM12_ESM.pdf-29-THNSL1
Genes (45): GLB1L, PLD4, IDH2, GSTA5, TYMS, ARSH, PKM, DGKQ, DGKA, B4GALT6, ABHD13, CYB5R2, TKFC, PYCR3, INPP5A, PTGES2, MGAT5, GALK1, MVK, PHGDH, FDFT1, PRDX3, DDC, PGAM4, ABHD6, GLYATL1, UXS1, MINPP1, GLT8D1, CA14, ACSS2, ASPNAT, NUDT5, RPIA, SYNJ2, GALNT9, NUDT2, ACAA1, PDHB, PNLIPRP2, MGAT1, DUT, CYP4A22, CA5A, COX8A

Column: 41422_2025_1213_MOESM12_ESM.pdf-30-GGH
Genes (45): PLA2G3, GALNT3, AS3MT, CYP11A1, CYP2C18, NDUFA6, SULT1C2, LBR, ENOPH1, GPD1, TKTL2, GLUD1, AGK, SARDH, PDE5A, ELOVL1, UAP1, PGM5, PTGS1, HS3ST4, GPX3, SULT1B1, CYB5B, PCYOX1, SGPP1, ELOVL2, AMPD2, MSMO1, GSTO2, PTGR3, NIT1, POMT2, HDC, CLC, TST, GALNT12, GPX8, LIPE, GPT, AKR1C4, GPX1, PLD2, COX10, NUDT3, APEH

Column: 41422_2025_1213_MOESM12_ESM.pdf-31-PRDX2
Genes (45): GCNT2, NPR1, GLOD4, GUK1, AADAC, CYP27B1, ALDH1B1, ACLY, PLCD1, SRD5A3, RPE, PLPPR4, HS3ST3B1, UGT1A8, HS3ST1, LIPC, HEXD, AKR1C2, GYS1, GALNT15, DOLPP1, LIPN, DGKH, PECR, DHCR7, AOAH, MAN2B1, ALG9, ITPA, CPT2, HYAL3, FOLH1, AGA, UGT1A9, PIK3R3, B3GALNT2, PHYHD1, NT5C1B, PIP5KL1, GFPT1, NAPRT, CYP3A4, PYCR1, CYP4A11, FUT7

Column: 41422_2025_1213_MOESM12_ESM.pdf-32-THNSL2
Genes (45): GDA, FAAH, ACOX2, GMPR, PGS1, RRM1, KYAT3, HSD17B2, HAO2, PLD6, NOS3, MECR, ACBD3, ASAH1, FAH, B3GNT8, ALG6, PLCG2, NDUFV3, CYP4Z1, PNLIPRP1, GUCY2C, IDH3A, ENO2, BHMT, GALE, CYP21A2, SDR39U1, NUDT4, PLCXD3, PIGG, SQLE, UCK1, EPHX1, ARSF, POFUT4, ST6GALNAC3, FPGS, HADH, ECI1, CEPT1, LDHAL6A, NT5C2, MAN2A2, ADHFE1

Column: 41422_2025_1213_MOESM12_ESM.pdf-33-FUT3
Genes (45): GGT7, PFKFB3, GOT1, SULT1A1, CYP11B2, PYGB, UGT2B4, PIK3C2A, SORD, DGAT2, GPX4, ADH1B, FA2H, CTH, AK4, CHST3, PDE6G, MTHFS, MTTP, SC5D, PHOSPHO2, GSTM5, LIPM, CYB5A, HYAL2, PNPLA7, GSTA1, CHI3L2, AMDHD1, GLTP, MGST1, ASMTL, NAGLU, CYB5D2, CYP26C1, UGT3A1, GMPPB, ACSM5, HK1, ASRGL1, CPT1A, UGT1A6, EHHADH, BPNT2, ACOT2

Column: 41422_2025_1213_MOESM12_ESM.pdf-34-NUDT13
Genes (45): TGDS, GAL3ST1, AKR1A1, COX7A2L, CHDH, PLCB3, UROS, SDSL, EXTL1, HS6ST2, GLB1L3, CBR4, UGT1A4, CHIA, B3GNT4, FMO1, PTGS2, THEM5, COQ9, PNLIP, SEPHS2, AMPD1, NME5, ALOX12B, ITPK1, IMPDH2, UGT2B7, PDE1B, MGAT3, PIGW, CHST2, AK5, GUCY2D, NANS, GRHPR, UPP1, ALG5, GDPD4, B3GNT9, PYGL, SOD2, GBGT1, GGT1, PLA2G4A, AMPD3

Column: 41422_2025_1213_MOESM12_ESM.pdf-35-DIO2
Genes (44): PLPP4, PCYOX1L, COLGALT1, IPPK, BTD, CKMT1B, NUDT17, TPH2, DHRS7C, UQCRH, CYP4F11, MAT1A, MAT2B, MCCC1, GUCY1A1, GALNT18, PIK3R2, HS2ST1, COX6A1, MLYCD, UGT1A5, HSD11B2, COX7B, TH, NOS1, LYZL4, PIGO, GNPAT, PCK1, LPIN3, NNT, DHDDS, TXNRD1, AANAT, PNPLA1, NUDT22, L2HGDH, RRM2, HLCS, DCTD, SPTLC3, ACSM2B, MSRA, HK2

Column: 41422_2025_1213_MOESM12_ESM.pdf-36-B4GALT1
Genes (44): EXTL2, NDOR1, NAGS, GPLD1, PGAM5, AGPAT4, PHOSPHO1, NFS1, NDUFS8, CA1, GALNT10, CKMT2, B3GNT5, IDUA, AK2, ACADM, CERK, KYAT1, FUT9, COX5A, ENPP1, LIPJ, HACL1, SDHD, EXT1, CYP7A1, PGM2L1, B4GALT7, PIGP, PGM1, CA3, INPP4B, OGDHL, DPYSL4, NT5M, PLAAT3, MMAB, GCNT7, ST8SIA6, ARSG, UGT2B11, DHRS2, ME3, CES3

Column: 41422_2025_1213_MOESM12_ESM.pdf-37-TAT
Genes (45): DEGS1, PLCB2, IDI2, DHFR, CYP19A1, DTYMK, BLVRB, HSD17B14, ST6GALNAC1, GLS, LNPEP, CA6, SDHB, ADH5, GPAM, CDADC1, GAD1, PPAT, ELOVL3, NDUFA7, IDH3B, BAAT, COMT, PGAP1, MICAL1, PDHA1, BPHL, NOX4, INPP5E, UCKL1, PDE6B, PIGA, GLYATL2, CLYBL, PIK3R5, PLPP3, SRM, GNPTG, CTPS2, OAS1, MGAT4B, GCK, ALDOB, GLOD5, TYMP

Column: 41422_2025_1213_MOESM12_ESM.pdf-38-PCBD1
Genes (43): RDH12, INPP5D, MGAT5B, ACADVL, CKM, GPAT4, ACOT12, GNPTAB, SULT1E1, PIPOX, GLRX2, EDEM1, HSD3B1, PLB1, CYBRD1, EDEM3, FN3K, GALNT8, MOGAT1, ADH1C, APRT, CYBA, NNMT, NDUFAF2, GFOD1, GAPDH, LCAT, MGAT2, MOCS1, ACAT2, ABHD4, BBOX1, LDHAL6B, IDH3G, AKR1B1, MMUT, PLA2G10, MANBA, AHCYL1, NDUFV2, TM7SF2, MAPDA, AOX1
